Source: Rummagene, which extracts columns of genes from supplementary tables. Genes are given as human symbols even where the study used another organism, and not in the table's order.

Genes (10): TLR2, TLR3, TLR6, TLR10, TLR5, TLR1, TLR8, TLR4, TLR9, TLR7
Column: v1.xml-Table_1-TLR

Paper: PMC3754784
